Paper: PMC10096469
Source: Rummagene, which extracts columns of genes from supplementary tables. Genes are given as human symbols even where the study used another organism, and not in the table's order.

Column: molecules-28-02914.nxml--Formulation_Code; molecules-28-02914.nxml--Formulation
Caption: were prepared by taking different ratios of drug and carrier as given in the **Table 3**  Composition of nanocarriers’ formulationF1F2F3F4F5F6F7F8F9F10
Genes (8): F5, F9, ATP5PF, F2, F7, F3, F10, F8
